Paper: PMC12390769 (part 4 of 23)
Gene lists read by software from the paper's tables and supplementary files (Rummagene). Names were converted to human gene symbols, whatever the organism studied; row order is not kept.

Column: CTM2-15-e70449-s002.xlsx-Table_S16-Unnamed_210
Genes (139): TP53BP1, MICOS13, PLD3, NRXN1, PLCB1, RASGRF2, CAMKK2, COX7B, CDC42EP1, RRBP1, PSMA2, IQSEC1, CLINT1, RABGGTB, MTMR12, FN3KRP, RANGAP1, EFHD1, RGN, RPL36, COASY, CFL1, ABHD14B, RPS24, SARS2, NQO2, HAPLN4, PRKRA, MAPRE3, SDHC, GUCY1A1, SEPTIN3, RPN2, CACNA2D1, BLOC1S2, PCBP2, CHMP6, PPP1R1B, RPL17, RPL21, APBB1, ELAVL4, PTPRN, WFS1, PRXL2A, RIMS3, PPM1A, PYGM, CD99, PFDN5, RACK1, LSM8, NDUFA9, MRPS26, RAB8B, NECAP1, SPRYD7, ACTN2, CDC50A, RAP2B, PARK7, RPL22, TFAM, NECAB2, GLUL, PRKAR2B, ILF2, RAB2B, PLEKHO2, PEBP1, CNTNAP2, VAT1L, AP3D1, FBXL16, SFXN3, SLC25A46, TSLIG3B, KHSRP, FABP7, SRSF1, CDH13, SPARCL1, SEPTIN9, TAOK1, NUCLEOLIN, ANKS1B, GFUS, HEBP1, RPA1, FRY, RPS25, TARS3, ISG15, TBC1D15, PGAM1, GLO1, NDUFAF7, CAPN1, H1-2, LSAMP, BTN3A3, LMBRD2, RAB1B, SCN2A, HNRNPM, TOM1, SOD1, AKT3, MOB4, SLC20A2, RDX, RAB6A, PSPC1, H2BC7, PCMT1, GRM2, VPS13D, OTUB1, BLVRB, CTSD, NUBP2, PFAS, ATP6V0D1, PLXNA4, PITHD1, ARPC2, MFSD6, PSPH, DNPEP, PAFAH1B3, MAL2, DRG1, SCAMP5, SNX2, UROD, RPL30, CSPG5, LONRF2, RIMOC1

Column: CTM2-15-e70449-s002.xlsx-Table_S16-Unnamed_217
Genes (175): PIP4P2, PMM1, PAFAH1B3, ARF5, SH3GLB2, PITHD1, PLS3, ADAM10, NDUFA9, RGN, AGAP2, RPS21, SEC61A1, OSBPL1A, MICOS13, CAPN1, SARS2, ATG4B, EFEMP1, PSPC1, BLVRB, AMPH, COASY, RAB1B, RNF123, VIM, FABP7, NEFL, PCBP1, AP2A2, PTPRN, COX5A, VAT1L, TUBB3, CDH13, CNRIP1, UCHL1, SLC4A10, ADCY1, GPRIN1, IQSEC1, AQP4, SCG3, TPRG1L, HLA-A, TRAPPC10, STRAP, OGDHL, DGLUCY, PTPRD, TLN2, CNTN2, NME1, EIF5, ENO1, NUMBL, DPP6, VGF, AP3D1, SNCA, PALM, SYN1, DYNC1I1, RAB24, BSN, PFDN4, RPS11, FAHD2B, PLA2G6, NPTXR, RCN2, PSMA2, PDE2A, CCDC124, PARK7, COPS3, TLN1, GSTZ1, NDRG3, STAT1, LSAMP, ASAH1, GABBR1, CPPED1, OPLAH, HIBADH, RAP1GAP2, SLC2A1, PSPH, KIAA0513, ATP5F1D, PTBP2, ACADVL, RIMOC1, SYN2, HCN1, DNM1, ITGB2, IPO7, FKBP3, NRXN3, GSR, ICAM5, PLCL1, CORO1A, HSPB6, DYNC1H1, KCNA2, SRM, MRPL19, FN3K, ALDH1A1, PCDH1, VAPA, MPP2, APBB1, NEFH, MTMR1, PLCB3, GRM2, NEFM, PTGFRN, NDUFA11, SH3GL2, TST, DGKB, NPC2, NECAP1, MTMR12, PA2G4, RBFOX1, ADCY5, SEPTIN11, RPS3, QNG1, RPS24, SPRYD7, AP3B2, HMOX2, FMNL2, FABP3, TARS3, EIF4G2, RAB11B, SEPTIN4, UBA3, MAPK1, TBC1D15, NECAB2, ACAT2, TNC, BTN3A3, GAD2, CPE, GABARAPL2, PLCD1, AQP1, NDRG1, MAPK3, SLC25A10, APEH, ATP6V0A1, UBQLN1, HAPLN4, MVD, CNTNAP2, RPL13A, SORL1, ATP6V0D1, DNM3, QPRT, PAK1, CRYM, PRKAR2B, NSF

Column: CTM2-15-e70449-s002.xlsx-Table_S16-Unnamed_224
Genes (202): ADAM10, FAF2, SLC30A3, INA, SLC17A6, KIF3A, FXR1, PVALB, OPA1, ATP6V1F, PRKCG, FMNL2, SV2B, PSMA4, CRYL1, SNCG, NEFH, EPB41L2, SYNGR1, RIN1, SLC7A5, GALE, MRPS26, MRPS23, ERMN, TLN2, PRKAR2B, PIP4K2A, ACYP2, CD47, PMP2, CLASP1, KRAS, DLG2, UBR4, PDIA4, MANF, DST, DGLUCY, DEK, CDC50A, AP3D1, OPCML, GOT1, HSPA4L, NEMF, INF2, TRMT112, ALDH7A1, NAE1, PLCL1, MAPK3, EHD3, CSTF2, PCSK1N, SPARCL1, SHANK3, ATP2B3, TARS3, NEFL, NCAM1, NEFM, VCAN, RPS5, PRDX6, PAIP1, FABP3, CRIP2, AP2A2, EPB41L3, CNTN2, ENPP6, SIRT2, PRPSAP1, RAP1GAP, H1-2, SEPTIN11, DDT, GPRIN1, NUMBL, MTX3, SLC1A4, GRIA3, HAPLN4, MEMO1, GRIA2, CAMKK1, SYN2, SLC25A22, PGM2L1, LGI3, ATP6V0A1, TST, EFEMP1, KCNAB2, WDR7, ATP2B4, RIMOC1, STUM, RAP1GAP2, CIT, SELENOW, ALDOC, EPHX2, HMGN2, PDE2A, LY6H, MTCH1, RPL12, AGL, TP53I11, SUPT16H, PHF24, NQO2, PLEKHO2, NECAB2, LANCL1, H3-7, NUCB1, COPA, NPTXR, PEPD, EIF3I, SLC8A2, UNC5A, FLOT2, PREPL, TNPO2, YWHAH, PPP1R14A, CYFIP2, CSPG5, TPI1, HID1, ATP6V0D1, PGM1, ACBD3, RAP2B, RBP1, HCN1, GRHPR, PSD3, ADGRL3, RAB24, KCNA2, PLCD1, CLCN6, PTGFRN, CAPN1, GPM6A, WDR44, LIN7C, CAMKV, PDXP, ALDH1L1, EIF3B, SF3A3, BAIAP2, AGRN, NPTX1, DPP10, RTN4RL2, BSCL2, NRXN2, TAGLN2, CALB2, SSB, NFASC, GMPR2, ATP5F1D, STXBP5, TKT, NCS1, PEX5L, ATP8A1, C4BPA, SFXN3, ICAM5, VAT1L, ALDH6A1, GGCT, ALB, HARS1, HAPLN2, VPS35, CLTB, ACTN1, STRN3, ZYG11B, DPP6, RRAS, YARS1, TNC, MYO1D, ADAM23, LINGO1, EEF1D, RABGEF1, CHGB, VPS13D, ACAN, CAMK2D

Column: CTM2-15-e70449-s002.xlsx-Table_S16-Unnamed_231
Genes (488): HP, NDUFS2, GPM6B, OAT, ISOC1, RIMS1, STK39, DBI, ATP6V0D1, LGI3, AARSD1, NDUFAF7, ROGDI, PACSIN1, BRINP2, NDUFA6, ACO2, TMEM132A, VPS26B, GPX4, NDUFB5, NHERF1, SH3GLB2, C3, EIF2S3, ALS2, TPD52L2, PSMD11, LASP1, CPPED1, BCAS3, LSM4, TPRG1L, ACADVL, CRIP2, SOD2, SNRPD2, SUGP2, ATP6AP2, MADD, PPFIA2, CADM3, MAP1S, IDH3A, SHMT2, ARPC4, GSTP1, HSD17B4, TGM2, PPA1, OGDHL, MICAL3, SEC14L2, CASTOR2, TPPP3, ANXA5, HIP1, MRAS, SYN3, STX1A, SCN2A, HAPLN1, GRHPR, PMP2, ABR, PLP1, TTLL12, ATP2B4, MPP1, CPNE6, RPS18, IQSEC2, CYRIA, CNTN2, PPP1R21, GOT1, SLC8A2, PDE2A, SLC30A3, FLOT2, SYT2, PPIF, ACAA2, NDUFS3, RPL3, PHB2, AVL9, NPC2, ICAM5, CHGB, DLST, SLC12A2, CS, ANK2, EHD3, HAPLN2, CAMK4, PPP1R1B, PRR36, CLUH, AP3B2, LGALS1, CRYM, APOD, NECTIN1, PRKAR2B, AHCYL1, PEPD, SLC17A7, ACYP2, ALDH7A1, RELCH, RPL7A, TNC, CDH13, PRKCG, SNX4, CPT1A, GLRX, ELP3, LUC7L2, PDHX, CDC42BPB, NEFM, SV2B, CALR, SGIP1, ALDH2, RRAS, DPYSL3, MAPK1, CTBP1, DLGAP1, ALDH1A1, GABBR2, AUH, DSTN, RBP1, MICOS13, VCAN, SND1, GMPR2, ATCAY, CAPZA2, USP14, B4GAT1, LY6H, DKK3, MTURN, GLOD4, CANX, LDHA, ADGRL1, PPFIA3, ACLY, DMTN, CLTC, MTMR1, SHANK3, PPP2R1A, EEF2, HPCA, DUSP3, PPP1R2, GSN, CAPNS1, DECR1, RTN1, STXBP1, LDHB, NDUFA7, GPD1, PSMD1, ARFGEF3, MACF1, YARS1, CAMK2D, GRIA1, UQCRC2, MBP, KIF3B, KCNA1, KIAA1671, SCARB2, ATP6V0A1, RFTN1, AP2B1, CTNNA2, PRUNE2, MAP1B, DPP6, CPE, TPP2, ATP1A3, TOM1L2, SYNPO, SCAI, GNG4, NDUFS6, TLN2, CALB2, CAPN5, CLDN11, ATP5F1A, DCXR, CAMSAP3, YWHAQ, COXFA4, PNPO, PCCB, NDUFB3, TF, APOE, SYN1, KCTD16, PAK1, SUCLA2, CRMP1, ATP1B2, FLOT1, TBC1D24, CEND1, ANXA6, RHOG, NRXN3, MAG, LSM8, ADD1, CEP170B, ALDH6A1, DYNC1LI1, CALB1, GDA, NRXN2, CKB, NECAB2, CAMKV, PRDX3, MESD, CPNE5, SLC25A5, PSAT1, CAMK1, TMEM94, VAMP2, DYNC1I2, ADAM23, DMXL2, HSPE1, OLA1, ASAP1, ORM1, KLC4, NGEF, MAT2A, ERLIN2, CNTNAP2, TUFM, SLC25A4, CARNS1, LZTFL1, NDUFA12, GSK3A, OPA1, ITPKA, GPRIN1, EZR, RAPGEF4, NDUFC2, MAL2, GDI2, C2CD5, MPP2, AKAP5, CCZ1, SCAMP1, COX4I1, HTT, DLD, SH3GL3, SNX6, UQCRC1, PCLO, LTA4H, CRACDL, PDIA4, FHIP2A, GLTP, PGD, SEPTIN4, SLC25A27, GRIPAP1, SERPING1, PADI2, GNA11, HSPA4L, CA4, WDR47, PCDH1, CNP, DNAJC19, HSPA2, DPP10, CSDE1, BRINP1, AP3D1, CORO1A, HCN2, PLS3, EEF1B2, AP2A2, AGRN, NDUFB11, MX1, SEC31A, ALDH1L1, RYR2, HSPA12A, ACAN, PACS1, RAP1GAP2, LGALS3BP, NECAP1, ENPP6, BSN, CSNK2A2, DNAJB2, HADHA, RAB18, COX6C, CYFIP2, ALDOC, SEPTIN5, PSMC5, TRHDE, MYCBP2, AP2A1, TSLIG3A, BCAS1, LAMTOR1, DPYSL4, ANLN, CORO2B, RPL34, AARS1, PTPRN, FTH1, SNX30, IDH3B, WFS1, SYNGAP1, PLEKHB1, CRYAB, PHACTR1, FAHD1, PDE1A, NMT1, L1CAM, RPL18A, CORO1B, ENO1, RACK1, NRCAM, AP3M2, ACSL6, NEFH, ATP9A, VPS33B, ENDOD1, NME2, PSMD14, ATP8A1, OLFM1, MOG, ASTN1, BAIAP2, CYB5R1, ATP5F1B, LINGO1, HADHB, CHL1, CD47, MDH1, FGF1, RPS2, CIT, LRRC57, CCT4, ADGRL3, PPP3CA, ATP5PB, WDR7, LANCL2, WNK2, DENR, EPHA4, SEC23A, PC, SIRT2, SEPTIN2, TBCD, NPTX1, FBXO41, ERC2, CADM1, TKT, CA2, ARHGAP26, DGKB, CMC1, SCCPDH, PSMD7, GAPDH, NEFL, DLGAP3, NUMBL, QDPR, HAPLN4, NYAP1, DIP2B, ARPC5L, TCP1, SORBS2, SYN2, ATP1A1, PTMS, STRIP1, FRY, EPB41L2, OPCML, NME1, NDUFS5, TRAP1, UNC13A, HSP90AA1, XPO7, ATRN, PGM1, PSPC1, LHPP, LAP3, CSRP1, PCCA, PVALB, ATP1A2, ABI2, PGM2L1, STK32C, TSTD1, NCALD, GNAZ, SLC17A6, VPS50, ZYX, SNCA, PLXNA1, PFKL, CRYL1, GPD1L, ECH1, TST, OSBP, AHCY, EPRS1, GLUL, HUWE1, NDUFV1, APP, CARMIL2, PLIN3, EPN1, VPS51, ACAT1, ERMN, CAMK2G, NPTXR, HSD17B12, KCNA2, RUVBL1, FERMT2, INA, SCG3, PALM, ALB, PSD3, AP1M1, EEF1A2, RPL13

Column: CTM2-15-e70449-s002.xlsx-Table_S16-Unnamed_238
Genes (325): PDHX, CLTC, SLC17A7, RAP2B, CPE, ATP1A1, DGLUCY, ECHS1, FKBP5, CEP170B, DBI, BCAS1, SCFD1, KCNAB2, MPP2, SDR39U1, SLC30A3, RBP1, NPTX1, PANX1, LTA4H, SLC14A1, CADM3, CISD3, HPCAL1, PGM1, GALM, FLOT1, LINGO1, TMEM132A, TRHDE, ACAA2, UQCRC2, CIT, TSC2, PSMD1, CSNK2A2, MICOS13, PRKAR2B, PRKRA, NOP58, NENF, HADHA, MAP1S, ANXA6, ETFA, IGSF8, SV2B, NECAB2, ICAM5, NDUFV1, CAMKV, SULT4A1, MPP1, DLST, SCN2A, AVL9, RAB5C, INA, EPHA4, NDUFS3, RYR2, SH3GL3, NPTXR, CS, DAAM2, STRN, STXBP1, RPL13, FBXO41, MBLAC2, ATP8A1, NDUFB9, CNTN2, ACYP2, LRPPRC, FNTA, CACNA2D1, SYN2, RGS7, ATP6V0A1, HYOU1, FAHD2A, GNAI3, BSN, FTH1, AARS1, CEND1, SND1, CA4, SEC11C, RAB27B, AHCYL1, RFTN1, NDUFB11, PC, TMED9, CLUH, SHANK3, CBX5, AP2S1, CNTNAP2, LRRC57, NDUFB10, MX1, SRPRB, CPNE5, GPRIN1, PLPP3, GNB1, FKBP2, HSPG2, MAL2, SERPINF1, CA2, BSG, NDUFB6, RAB21, PGM3, GPM6B, DDHD2, PHACTR1, DPYSL3, ERC2, RAB2A, ARL6IP1, OXR1, LANCL2, PCDH1, VAPB, EHD4, AGTPBP1, IPO5, IGSF9B, AKAP5, AGRN, SCARB2, SPR, IQSEC2, LGI3, SYT1, SUCLA2, ERP29, DPP6, AP3M2, ACADVL, CRMP1, UQCRFS1, NDUFS5, EEF2, SHMT2, CDH13, MAP2, SOD2, AKR1C2, ABR, IDE, RPL18A, ATP6V0D1, SLC8A1, ABI2, RELCH, CAMSAP3, LARS1, AP3B2, CYFIP2, CRACDL, AP2A2, VARS1, UBA1, APOE, CPNE6, NDUFB5, PVALB, GNAZ, SERPINI1, HCN2, CSDE1, OPCML, GLUL, NDUFA8, OGDH, RAB18, NECAP1, TF, RAB11FIP5, RPS2, ABHD11, HSPA12A, GLOD4, ETFB, NDUFS2, EPHB6, CALB2, MAP1B, ANXA5, NAPEPLD, NEFH, ENPP6, LPGAT1, APP, ACO2, ACLY, PPFIA3, UQCRC1, ATAD1, RGS14, NUCB1, SYN3, TLN2, LY6H, CHL1, DGKB, FGG, PSMD11, ATP6AP2, CAPN5, DLGAP3, NDUFA7, HNRNPR, CKB, PLCB1, OAT, HPCA, GNAI2, SNX4, C1QC, HAPLN4, PEX5L, CAMK4, PTPRN, AUH, MGST3, TUFM, CAMK2D, NUBP2, MAPK1, NGEF, PITPNA, ACAN, ME2, OCRL, BRINP1, GMPR2, PLXNA1, NDUFB7, SEPTIN2, EPN1, CORO2B, LASP1, MT-ND5, PRKCG, TFAM, CTNNB1, TOLLIP, CALR, NECTIN1, PAK1, CPT1A, DPYSL5, DMTN, ZYX, PHYHD1, PDE2A, NADK2, ACYP1, CRYM, NEFM, HSPA4L, PDHA1, GANAB, SLC17A6, DYNC1LI1, TRIM46, UROS, ALDH2, CHRM1, NDUFC2, WDR7, COX6A1, FN1, ATPAF1, NDUFA12, MBOAT7, MAP1A, GPD1L, DENND10, NCALD, AP3S2, MBP, FLOT2, LGALS1, HADHB, PMP2, RANBP9, ATP2B4, NDUFB3, MICAL3, NDUFV2, CKMT1B, NME1, ALDH5A1, BCL2L13, MAOA, NPC2, AQP4, EZR, GPD1, COX4I1, PHB2, ALB, NME2, NEFL, IDH3A, DLD, POLDIP2, SNCA, PPP2R5A, GDI2, FRRS1L, ABAT, STX1A, PEA15, SORBS2, AP2A1

Column: CTM2-15-e70449-s002.xlsx-Table_S16-Unnamed_245
Genes (255): HADHA, FAM107B, NEFL, CASTOR2, MTCH1, BSG, CNTN2, MBLAC2, QKI, NDUFAF4, PIP4P2, PDXP, RBM39, NDUFB3, BTF3, FGG, AP3B2, MAP1B, VAPB, CD99L2, RGS12, RNASET2, CACNA2D2, MBP, MYCBP2, NPTXR, LPGAT1, RPL18A, SLC25A4, SNCA, ACAN, SAR1A, KLC4, MRPS7, SEC11C, LSM8, AP2A1, PDK3, SDHAF4, TST, SYN2, ACADVL, CAB39L, CPNE6, PMP2, RASGRF2, CAMKV, RSL1D1, TUSC2, ERMP1, ACSL6, RABGGTB, SUPT16H, EIF4EBP2, FLOT1, ARHGAP32, CAND2, SCARB2, PSPC1, PAK1, PPFIA3, ATP6V0D1, BSN, MOG, ATP8A1, DPYSL5, ALDH2, SORBS2, ALDOC, APOH, SLC12A2, KCND3, CRACDL, FBXO41, ENPP6, CPT1A, MTMR1, RPL15, CSNK2A2, ITGAV, CPSF6, PSMD7, NRCAM, DCTN4, ALB, CEND1, FAHD2A, PSMD14, PPP3CA, SLC17A6, TMEM65, NAPEPLD, CNTNAP2, SEC14L2, LGALS1, PGAM1, RAB24, AGO2, WDR26, DPM1, ERP29, RAB18, COPS4, RABGEF1, CCDC177, PVALB, LAMP2, PPFIA4, NENF, DCPS, AP2A2, IGSF9B, DKK3, ATP5PB, VAT1L, EPB41L2, BCAS1, ADGRL3, PSPH, SFXN1, RBP1, MECR, PCP4L1, CLIC1, NADK2, RAB8A, HAPLN4, EPN1, COMTD1, ESYT1, CNRIP1, ADIRF, RIDA, RAB2A, PSMD1, GLUL, CARS2, PSMC1, EZR, TPRG1L, SLC17A7, DNM2, SNRPD3, MAPK1, MPV17, ALG2, CPNE5, ZYX, SHANK3, IQSEC2, EHD3, LAMB2, PLCB1, CBL, TPPP3, PRKRA, PRKAR2B, ENDOD1, CAMK4, LAMP5, NDUFB5, LY6H, PRRC2A, SND1, OAT, PCDH1, CRYL1, CAMK1, NUP62, TMCO1, NECAP1, ICAM5, CA4, RAB27B, OPA1, MPP2, CORO1A, GANAB, DMTN, FKBP5, SEPTIN7, RBM4, NPTX1, ATP1A1, MPP1, SLC4A1, PDCD5, PPP1R14C, AIFM3, CDH13, ACO2, NDUFB1, EPHA4, GRM1, ITPKA, CYB5R1, NGEF, RRAS, MESD, PGM1, TNC, CAMK2D, HSPA4L, NECAB2, GLOD4, PC, PYCR3, SLC60A1, TF, FARSA, LGI3, TRHDE, ME2, EPRS1, OGDH, NEFH, SAMM50, CLUH, CRMP1, UBAC1, ANXA5, PTPRN, GMPR2, SYN3, AGRN, COX6C, SLC30A3, ACYP2, PSMC5, WASL, NEFM, WNK1, HP, PCBP1, PPP2R5C, ALS2, RANBP9, TLN2, LHPP, RALY, PDE2A, ATP1A2, LMNB1, ABI1, VARS1, STXBP1, RAP2B, NDUFB11, SH3GL3, SCAMP4, ACAA2, CRYM, SYNGAP1, GABBR1, CALB2

Column: CTM2-15-e70449-s002.xlsx-Table_S16-Unnamed_252
Genes (654): PPP1R1B, KHDRBS1, EIF2S2, PDPK1, PALM, PSMD10, RPL12, CDC50A, RAB12, COPA, CCT4, APOE, SYNGR1, P2RX7, ARFGAP1, RPS7, SFXN3, PEX19, MAP2, CACNA2D1, RASAL1, NOP58, SNAP91, PMP2, CCZ1, FARSA, FABP3, RAPH1, SLC30A3, H2BC7, TOMM34, HNRNPAB, ACYP2, GGT7, ATAD3A, PGLS, PDE2A, SCG3, AP2A1, ATP8A1, ACTR3B, YTHDF3, GRIPAP1, GAB1, PCBP1, TSC2, GALK1, SRSF3, API5, NCEH1, LGI3, KCNIP4, PRKRA, VGF, NAPB, IGSF21, SYNJ1, SEPTIN2, AP2B1, CAMK4, ACLY, DDB1, NSF, DLGAP3, NGEF, PLS3, GNG2, RAB3GAP1, DIP2B, NRXN1, ABR, HMOX2, COX6A1, HSDL2, PSIP1, NDUFB10, ADAM22, MAP2K1, TOMM70, MDH1, ENPP6, CPNE6, NOVA1, CHGB, PTMA, PHF24, STX7, TRIM46, CACNA1A, ATP6V1H, CRMP1, AK5, RAB3C, CRYAB, CPE, GABBR2, LAMP5, AP1M1, DDX39B, KIF5B, ATP6V1B2, SHANK3, ABI1, PTK2B, C3, UBE2Q1, MRAS, EEF1A1, PDK2, ABHD11, ACSS1, CAT, CLU, CPNE5, ATP6V1A, PGM1, ACTN4, GLTP, HBB, DDX3X, EZR, CAMK2G, KCNAB2, NAPG, HNRNPA0, PARP1, AK1, CRYM, GABRB2, PPP2R5E, XRCC5, PLPPR2, EEF1D, TGM2, PXK, UQCR10, SYN2, LAMB2, TMSB10, TMEM65, EPN1, HIBADH, TBC1D24, CDC42, CXADR, AKAP5, RTN3, SAR1A, MYO1D, RPL13, SLC17A7, CNDP2, CCT5, ASAH1, EIF3E, SORBS2, PC, PYGB, PPFIA2, NUDT3, ATP6V0A1, MARK3, CAP2, FLOT1, SLC25A22, H1-4, DKK3, PGAM1, TCEAL6, CAMK2A, LHPP, LARS1, ATP6V0D1, CAMK2D, SLC8A2, SGSM1, SRSF1, FLOT2, CCDC6, ACSL6, SSB, NUDT5, H3-3A, TSLIG3B, SCARB2, TPPP3, PGRMC1, RAB5C, RFTN1, DLGAP1, APOO, WDR17, TLN1, EPB41L2, BAIAP2, PEX5L, SET, VPS26B, CD47, ARHGAP26, VPS13D, SFPQ, SLC60A1, ANXA6, ASPA, CASKIN1, ATP6V1E1, QDPR, PGM2L1, OSBPL1A, LSM3, CCAR2, TLN2, PRDX3, ACTN2, NCAM1, ACO1, PRKDC, ERMN, PBXIP1, TF, DHX9, CAMSAP3, NT5DC3, RPS13, HPCA, SLC6A17, SV2B, NEFL, MYH9, HNRNPUL2, HNRNPU, ACAA2, PPP1R9B, RETREG2, MYLK, GRHPR, MPP1, HRAS, SIRT2, CRIP2, RPL6, ITPKA, IPO7, SH3GLB2, FBXL16, TPR, DIAPH1, TPM1, KIAA0513, TJP2, OPCML, ALDH6A1, MBLAC2, HK1, MYEF2, SLC25A5, LMNA, H2AZ2, ASS1, CAMKV, INA, RTN1, RAB24, SPP1, MINK1, DYNC1LI1, CTNND2, PYGM, PRNP, HP, RBP1, CLTC, DPP10, NRN1, GLUL, SH3PXD2A, GANAB, BTBD8, RDX, GLOD4, FKBP1A, ACAT1, PGD, MPP2, PPP2CA, ACACA, CMPK1, OGT, PHGDH, PPP3CB, PRPF8, BCAS3, RAP1GAP, PHACTR1, PPP2R5B, SEMA4D, GNB1, OXCT1, RTRAF, CYFIP2, YWHAQ, TSTD1, OLA1, PPFIA3, GNB2, ROGDI, MPST, HNRNPF, AP2A2, ERP29, CACYBP, PAK3, ADD1, LSM4, DGKB, WDR7, AP3B2, LRPPRC, RTCA, TRNT1, ATP6V1C1, CADM3, FERMT2, GPRIN1, PACSIN1, CALR, PLXNA2, FNTA, PSAT1, RPLP0, MACROH2A1, PFN1, LMNB2, GDA, EHD3, ATL1, HNRNPD, VAMP2, NUMBL, RPL17, FRRS1L, FTH1, SYN3, ALDH2, EFR3B, STX1A, SEPTIN4, NRCAM, DMXL2, PRR36, PCLO, PPT1, TST, TARDBP, CC2D1A, HP1BP3, GSTO1, CNP, LINGO1, MOG, PCDH1, AP3D1, LLGL1, ZRANB2, LIPE, SEPTIN5, A2M, LAMC1, TNC, VPS13A, PCCB, SYNGAP1, AKR1A1, HPRT1, VPS35, PCSK1N, CMBL, ILF2, SUCLG2, PRKCG, AARS1, RPS18, CRACDL, SNCA, SIRPA, AHCYL1, SYNPO, LSAMP, ANXA2, ORM1, TRIM32, USP14, VARS1, PIP4K2A, SNRNP70, ARHGAP35, GPD1, RPS4X, GSTP1, TMX3, SYT2, HNRNPK, CLDN11, RAP1GAP2, TPP2, EIF4A2, SYT7, AGRN, HEBP2, ASAP1, SUB1, ANXA1, BKGD, ALB, CTNNA2, DBNL, NCOA7, AIP, HNRNPA2B1, B4GAT1, SLC25A25, PCP4, GIT1, TAGLN2, ATCAY, DUT, AP3M2, RPS3, RAB1A, GMPR2, APOD, MYH14, EIF4A1, DMTN, CIT, HBA2, EPHA4, SEPTIN8, TFAM, GDAP1, LDHB, ANLN, CPNE7, TPRG1L, NRXN3, EIF4A3, NEFH, PAK1, DPP6, FGF1, H1-0, HSPA4L, PLEKHB1, ERLEC1, GRM1, OAT, ACTR2, CARNS1, ACTR3, IQSEC2, CPLX2, MARK2, SHMT2, APEX1, ELMO1, NOS1, RBMX, FXYD6, SNU13, RIMS3, RPS14, GDE1, HDGF, ANK2, ATRN, GSDME, DNAJC7, ACAA1, AVL9, CRYL1, CPPED1, ATP2B4, HADHB, FTL, HNRNPM, CHL1, QKI, NECAB2, PSD3, CA2, GATD3, BSN, HSPA2, TSLIG3A, L1CAM, ACAN, DYNC1I2, MAPK1, FAM81A, COXFA4, RAC1, USP7, PTPMT1, SND1, PABPC1, MATR3, LASP1, S100A9, FAM171A2, GCLC, LY6H, PLXNA1, COPS6, SH3GL3, ANXA5, ICAM5, GOT2, IGBP1, NPTXR, ALDH1L1, ACO2, RAP2A, UBA52, ALDH1A1, PACS1, GPM6B, TCEAL5, MAG, ABI2, HAPLN2, GAA, MBOAT7, SCN2A, UQCRFS1, PSMD2, XRCC6, ATP6AP2, GSN, ADGRL1, STK39, IQSEC1, FARSB, HSD17B4, NEFM, NENF, FUS, ERLIN2, GNAO1, SLC25A46, SLC1A4, ZYX, NECTIN1, CEP170B, MSN, SYT1, HAPLN4, NDUFS3, NUCLEOLIN, MAL2, CARMIL2, SNRNP200, AMPH, DPYSL3, PTPRN, PRDX6, NRXN2, DDX17, SLC7A14, KYAT3, CA4, RSU1, MBP, FLNA, SCAMP1, BCAS1, GDI2, ANP32A, HSP90AA1, PADI2, WDFY1, KCNA2, PRDX1, LANCL2, GABBR1, NINJ2, VAT1L, WASF1, PRKAR2B, TJP1, UBA3, PPA1, CNTN2, ATP1A1, PIP4K2C, ITPR1, PTPRS, ACTR10, MAPK3, CASTOR2, TOMM22, CNTN1, BABAM2, UBQLN1, PLXNA4, NECAP1, IPO5, CLIC4, IDH1, PFKFB2, CORO1A, COTL1, JPT1, PARVA, ARFGEF3, OPA1, RABGGTB, RHOA, STXBP5, PGK1, RPS9, COPS4, ACADVL, PDXP, GNG4, PVALB, PRKAG1, FITM2, SYN1, APMAP, ARL6IP1, SNTB1, PIP5K1C, CD9, ME3, NPTX1, PLP1, OCRL, CYB5R2, CKB, LAP3, STX12, ILF3, TPP1, RPS3A, NIT2, GNAZ, HADHA, ALDH7A1, LRRC57, NHERF1, BABAM1, MECP2, ACP1

Column: CTM2-15-e70449-s002.xlsx-Table_S16-Unnamed_259
Genes (616): FLOT2, ATRN, APOA1, NOP58, OSBP, LIMCH1, COPS6, MACROH2A1, H2BC7, MPST, HSD17B4, LAMP2, FRRS1L, TNR, NENF, LY6H, MSN, SORBS2, PSMB5, LIPE, SEPTIN10, PYURF, LARS1, TOMM22, SH3GL2, PSMD4, NPTX1, SRR, CPNE6, PALM, DMTN, SYNRG, ME1, GRM1, PMP2, CYB5R2, MRPS30, GABBR2, ATP6V1C1, CD99L2, PAK3, MRAS, FRY, HNRNPM, MYCBP2, PLS3, MOG, MAP1B, DCTN5, ANLN, SSB, RAC1, ENPP6, PPP3R1, ARCN1, DPYSL3, IQSEC2, FKBP1A, ERMN, TOMM20, RAB12, EHD4, TPP1, TRPV2, QKI, DIP2B, TPPP3, CAMK4, PRKCG, SHANK3, ITPR1, MYLK, TSC2, EHD3, PIP5K1C, SLC30A3, H1-4, MARK3, LANCL1, SLC2A3, RPS3, ADGRL1, SEPTIN2, ATP6V0D1, APOD, AGL, OPCML, FERMT2, CPLX2, OCRL, SYN1, NPTXR, IQGAP1, VAT1, NUCLEOLIN, EEF2, CNP, PCDH1, ABI1, RPLP0, ORM1, PLA2G6, BKGD, HP, GLOD4, CELF4, GNPDA1, HSPA1B, RASAL1, PCBP1, CLTC, RAP1GAP2, COPA, HBA2, FN3K, SYN3, DYNC1I2, RPL18A, FARSB, HSP90AA1, PRRT1, HADHA, CDC50A, HNRNPUL2, EIF4EBP2, FLOT1, MINK1, LDHB, ACLY, HIP1, CPLX1, ABLIM2, RAB2A, CRYAB, PTPRN2, CEP170B, RBP1, FGA, ENDOD1, PSMC1, DPP10, CAMKV, ACAA2, EPB41L2, RAB3C, KHDRBS1, SCARB2, NPM1, GPRIN1, KCNQ2, ANXA6, PPM1H, LAP3, PPP3CB, ACTN2, MATR3, CCDC6, OLFM1, ADPRS, BTBD8, CRYL1, TJP2, XRCC5, IPO7, CAMK2A, ACYP2, TRIM46, CDH13, GDA, AP3D1, DHTKD1, HPRT1, CAT, PRMT8, RHOA, RFTN1, PRKAR1A, PGM1, CRACDL, FNTA, PDIA6, PRKAB2, PGK1, PGM3, PHACTR1, EXOC5, CLUH, NEFH, C2CD4C, CP, GRIA4, LMNB2, ERMP1, FLNA, GRHPR, LSAMP, TSLIG3B, CPNE5, ATP13A1, MYO1D, PDE2A, RAPH1, AIP, ALB, CNDP2, APEX1, SYT1, GJB6, CCK, WDR13, RDX, LLGL1, NAPG, ERLEC1, RAE1, NPC2, FLNB, TARS3, LINGO1, ADAM23, S100A13, CAPZA1, GNAO1, PARVA, PPP1R9B, NECAB2, SERPINB6, AGFG1, CARNS1, ZYX, FBXL16, DLGAP1, CORO1A, PPP2R5A, HSPG2, AMER2, ACAT2, PSD3, RPSA, CNTN1, PADI2, LASP1, PACSIN1, SH3GLB2, GDI2, XRCC6, HDGF, SNCG, ABL2, PDE1B, LMNA, GSDME, AARS1, CKB, ARPC4, CAMSAP3, ANXA1, UBA6, TMT1A, GNB2, SEPTIN4, CNRIP1, VPS35, SLC44A1, ACSL6, FABP5, LGI3, SCN2A, PMVK, ACTR3B, NEFM, PTGFRN, STXBP1, ATP6V1B2, GSN, INA, SLC12A2, PTMA, NCS1, STAMBP, LGI1, BAIAP2, CANX, PCLO, SLC60A1, VARS1, EEA1, ATP6V0A1, PSMD9, MYL6, IGSF21, CYFIP2, HSPA2, PARP1, GFM2, HK1, TLN1, MADD, CRIP2, H2AC6, AP2B1, ITGA6, TAGLN2, NSF, SNX4, TMEM132A, PGD, HAPLN2, ELMO1, CPNE7, GPD1L, RPS16, CBX5, MYH14, RANGAP1, CACNA1E, MX1, CPE, FGF12, RAP2A, ABCD3, SND1, EPHA4, TMEM263, FUS, EIF3E, ALDH6A1, PRXL2B, C3, LPCAT1, DNM1L, MAP7D2, CNTN2, NRCAM, PTPRN, ARFGAP1, IDH3G, BCAS1, DHX9, LRRC57, IDH1, NECTIN1, PIP4K2A, VPS26B, SNCA, DDX39B, MAPK1, ATP8A1, NDRG1, GRIPAP1, SLC17A7, DPYSL4, CPSF6, MAGI1, GARS1, GANAB, NPTN, GPD1, ARHGAP35, FGF1, EPB41L1, ITM2B, MPP1, NCOA7, ROGDI, EPRS1, VAT1L, MAG, RPL13, NCAM1, SV2B, LAMC1, ALDH7A1, SLC9A6, MAP2, TMOD2, PLXNA1, PGLS, ANK2, PVALB, HNRNPK, HSD17B12, EFEMP1, LCP1, PSMA2, CIT, ATP2B4, ERC2, MECP2, PLCD1, ITPA, DDAH2, PRKCD, HCFC1, NRXN3, CTNND2, PHGDH, STX1A, OSBPL1A, PRKDC, SH2D5, ALDH1A1, ABCA2, APMAP, CBR1, CALD1, CAP2, NAP1L4, AP2A1, SERPING1, NUCB1, SYNGAP1, SNRNP70, SGIP1, SORBS1, ATL1, GPC1, SH3GL1, SCG3, FARSA, AP3B2, LGALS3BP, ANXA2, VPS29, APOE, FABP3, FXYD6, TAGLN, CHCHD6, SNU13, DBN1, HRAS, SH3GL3, MRPL4, COX7A2, GNG2, ACTN1, MAL2, PLIN3, KCNA2, ADGRL3, MECR, TF, ABI2, AIFM3, CLIC4, TBC1D24, H4C2, MVP, DKK3, SIRPA, RABEP1, B4GAT1, DDX17, SYNJ1, MAP4, SIRT2, ITPKA, PPFIA3, QDPR, KYAT3, TRIM32, HSPA4, CADM3, RHOG, ARHGEF7, PLP1, EPN1, OXCT1, KCNAB2, ASPA, TLN2, ACAA1, PHF24, MBP, IAH1, CTNNA2, TGM2, CEND1, GALM, ANKMY2, HAPLN4, RPS18, AKAP5, HEBP2, NRXN1, SYT11, ACTR3, CCS, SRCIN1, CAPN2, DMXL2, PDK2, ACAN, GGT7, GCLC, SYN2, OAT, PDPK1, AP3M2, LAMP5, PC, APBA1, SNX32, ABR, AKR1A1, DLGAP3, HP1BP3, BSN, PRKAR2B, SNX6, FGG, FASN, CAMK2D, CRYM, DDI2, TFAM, AK5, CDC42BPA, PCSK1N, ACTR2, GLTP, ASAH1, CHL1, NEFL, MARK2, SLC8A2, CRMP1, UBR3, PIR, TJP1, CLDN11, CTBP1, S100A9, PHYHD1, WDFY3, DPP6, SYT7, PNP, CD9, ABAT, COL1A1, ATP1A1, GNB1, RAP2B, RAB18, CACNA2D1, PPA1, GAA, STXBP5, OPA1, SFXN3, KIF5B, CADPS, GDAP1, CA2, JPT1, EZR, CSRP1, FTH1, HBB, GALK1, ANXA5, PPT1, GABBR1, ATP6V1A, PITHD1, CASTOR2, SEPTIN5, PYGM, PAK1, AHSA1, BIN1, FMNL2, HEBP1, AP2M1, MBLAC2, SUPT16H, TPR, SLC25A13, PGM2L1, SNAP91, PACS1, DGKB, NRXN2, AGRN, AP1M1, HPCA, CA1, NYAP1, ALAD, WDFY1, TPRG1L, INF2, ACO1, LHPP, NUMBL, CA4, ICAM5, PLEKHB1, SEPTIN7, WDR7, VPS13A, SYNPO, FBLN1, NDUFAF4, ERLIN2, NECAP1, DDX3X, AP2A2, TNC, MAPK3, MAGOH, CDC42BPB, L1CAM, CPPED1

Column: CTM2-15-e70449-s002.xlsx-Table_S16-Unnamed_266
Genes (305): NUMBL, SYNGAP1, C3, PGM1, LLGL1, ATP6V1C1, QDPR, ABR, TF, PLEKHB1, NHERF1, NRCAM, ACAN, NDUFS3, NECAP1, PRRT1, KCNAB2, A2M, RPS3, PAK1, PLCD1, PCDH1, ANLN, LHPP, APOA1, NRXN3, CDS2, INA, PHGDH, KIAA0513, RHOA, RPL18A, FARSA, SH3GL1, GDA, ERC2, GNG2, MOG, ACSL6, SEPTIN2, MRPL22, GRIA1, RPS23, RAB11B, CPT1A, GMPR2, MBP, HADHA, ARSA, EEF2, SYNJ1, ANXA6, SLC12A2, PALM, SULT4A1, GPRIN1, DCTN2, ABAT, LIPE, YJEFN3, ITPKA, EPN1, RGS14, SYN1, EIF4EBP2, CALB2, SHANK3, ATP6V0D1, CPNE6, FLOT2, DGKB, SDC4, HSPH1, DYNC1I2, PRKRA, PDE2A, RBP1, ACADVL, DNM3, PFDN6, SUPT16H, PPT1, GET3, MAP1B, MAG, LY6H, DPYSL5, HIBADH, DPP6, NCOA7, CLTC, IPO7, CD9, LSM8, MAPK1, PRKAR2B, PGAM1, VPS26B, PSMD11, NECAB2, MIEN1, CRYM, NPTXR, VAT1L, SYN2, ADGRL3, ADD1, ERMN, PSPC1, RAB5C, SCG3, ACTN4, MARK3, RAB24, SNX18, CLUH, XRCC6, PRKDC, SNCA, COPS4, FAHD2A, DDX3X, PDCD5, PRKCG, COX5A, QPRT, NECTIN1, ASAH1, APOE, AVL9, HERC1, NPTX1, SIAE, PVALB, CPPED1, CARNS1, LANCL2, RANGAP1, FAHD2B, EHD3, MPV17, SNX6, ABCF2, ENPP6, MPP2, ABCD3, EZR, DMTN, PRKAG2, PLP1, BSN, AP3M2, DIP2B, CAMK2D, PMP2, PC, AP2A2, CST3, MAPK3, HAPLN4, BCAS1, ATP8A1, SND1, ACLY, SLC17A7, DBI, VAPA, TRIM36, VPS13A, MBOAT7, GLOD4, ANKMY2, FKBP1A, VARS1, SDHAF4, FLOT1, NFASC, ITGAV, PCCA, NEFM, ACAA2, FGG, STAT1, CNRIP1, AP3B2, SHMT2, COPS6, ARPC5L, PIP4P2, EIF2S2, CORO1A, BOLA2B, TLN2, SEC11C, CPE, PSPH, CNP, TCEAL5, CNTNAP2, TMEM132A, UBAC1, LRRC57, NDUFA9, TPPP3, CLIC4, MRPS30, MAP2K1, SERPINI1, RPL29, NEFH, FRY, FNTA, CSNK2A1, HEBP2, CPNE5, NEFL, SYNPO, PTPRN, QNG1, AP3D1, CDH13, SRSF2, ICAM5, SH3GL3, CIT, SLC30A3, PPFIA3, SH3GLB2, PTMA, TST, ENDOD1, TNC, CSNK2A2, HDAC11, LGI3, OPLAH, HSD17B4, PRMT8, ALDH1A1, CRYL1, CNTN2, ACAT2, SLC24A2, SERPING1, CANX, WDR47, TPRG1L, ALDH7A1, CAMKK1, AP2B1, CEP170B, HINT1, ANP32B, WDFY1, EEA1, GALM, SEPTIN4, BAIAP2, ANXA5, RPA3, ABI1, FAM171A2, AQP1, SLC17A6, RAP1GAP2, HSPA4L, CRACDL, CLDN11, PADI2, BLVRB, PRKCD, NIPSNAP2, SLC25A12, STRAP, AIF1L, LRPPRC, H3-7, CPLX1, MRPL1, MRPS6, CNKSR3, RAE1, TRIM46, MBLAC2, ABI2, GLUL, PLS3, CAT, NPC2, MTMR1, NRXN2, HPCA, ATP6V0A1, CAMSAP3, MPP1, APEX1, AGRN, COXFA4, KCNA2, ATP1A1, GLG1, SCARB2, IGSF9B, RPL35, ACADS

Column: CTM2-15-e70449-s002.xlsx-Table_S16-Unnamed_273
Genes (389): DMTN, PDIA4, PREPL, DRG1, PDE2A, DPP6, DPP10, GPD1, CRYM, GDA, TST, ATP2B4, UQCRFS1, CADM1, SLC17A7, CPNE6, ACO2, ITPKA, HSPA2, SH3GL1, ANXA5, PSAT1, SNU13, ERLIN2, HNRNPUL2, PYGM, CA4, SLC17A6, HSPG2, WDR44, ATAD3A, HSPA4L, EEF1D, DPYSL3, EPN1, CAMSAP3, PEPD, SYN2, AP2M1, PLCD1, FNTA, CAMKV, HADHB, CORO1A, SH3GL3, ACAA2, ICAM5, HP, CIT, ABAT, LINGO1, ATP6V0A1, MBLAC2, CRYL1, PDPK1, CBR1, FBXO41, SIRT2, ADGRG1, TRAP1, SLC60A1, PPFIA3, ACSL6, RAB12, LY6H, ATP1A1, QKI, SORBS2, QDPR, LRRC57, CNP, ERLEC1, RPS27, MAPK3, MAG, PAK1, GRM1, NDUFV1, CTNNB1, ROGDI, USP9X, IPO5, CAPZA2, PCP4L1, NGEF, MESD, GRIPAP1, PLP1, CRACDL, ALDH1L1, TF, NCLN, TSC22D1, MADD, SND1, ANLN, CDH13, NCOA7, PSMD14, NUMBL, PVALB, RPS3, CKB, PRKCD, ATP5F1D, VCAN, WARS1, EEF2, ALDH1A1, TBC1D24, FARSA, GOT1, TRMT112, PGM1, NDUFB6, GNPDA1, GSN, ASRGL1, IQSEC2, RBMX, UQCRB, CD47, MPV17, KCNAB2, ANK2, RAB5C, SEPTIN4, SCARB2, DDX17, MYEF2, PSMC1, COPA, PRKDC, BSCL2, LDHB, RPL12, GIT2, TAGLN2, RRAS, UBR3, LHPP, KRAS, WDFY3, WFS1, SCFD1, CNTNAP2, SLC1A4, STX1A, IDH1, FLOT1, FLOT2, EXOC4, CEP170B, ACTN2, MANF, ALB, CYFIP2, SYNGR1, HNRNPA2B1, EHD3, WDR26, CAT, INA, NPTXR, HPCA, RPS18, NCAM1, ATP6V1A, WNK1, NUDT14, DIP2B, ARCN1, HSPH1, SFXN3, ACAN, PRKCG, UCHL3, AGRN, ATP6V0D1, MYLK, ALDH7A1, PCBP1, AK1, TRAPPC8, ABR, LRPAP1, AP3M2, RDX, GRHPR, FAHD2A, STXBP5, GNAZ, CLUH, HSD17B12, ACTN1, CPNE7, GALE, PRDX1, CXADR, NECAB2, ALDH2, TLN2, WDR7, PPP3CB, RAP2B, VAT1L, PPA1, PMP2, CSNK1D, SYP, PRKAR2B, EIF4A2, COX6C, SYT2, SLC8A2, PARP1, GPRIN1, ENDOD1, OPCML, DPYSL5, TPRG1L, PLXNA1, ADGRL3, TJP2, GNG2, RAB2A, KIAA1671, NFASC, CADM3, APOD, CPPED1, DBI, ERMN, MBOAT7, MAP2, PCCB, FGF1, ABI2, HAPLN4, HAPLN1, KYAT3, ACLY, NME1, AP3D1, GPHN, CNTN1, PPT1, CNTN2, FGG, CSNK2A2, ASAP1, VARS1, BTBD8, NDUFS3, MPST, L1CAM, MAP4, NUCLEOLIN, KHSRP, KCNIP4, ARSA, EPHA4, CAMK4, CEND1, ADAM23, ACYP2, ARPC5L, SUCLA2, CA2, CAMK2D, PAK3, SYNJ1, AP3B2, ALDOC, PSMD1, SNX6, RBP1, HADHA, MAPK1, PADI2, TKT, LAMP5, SYNGAP1, RAB24, UBR4, PC, SVOP, CLIC4, CSPG5, CRYAB, NPTX1, NECTIN1, AGL, NEFH, IGSF9B, GPM6B, BKGD, AP2A2, AVL9, SLC30A3, PCDH1, VSNL1, YWHAH, EFEMP1, MRAS, NUCB1, SLC7A5, MPP1, BCAS1, NDUFAF4, SNCG, CLTC, GNB2, PGK1, SV2B, NEFM, CARNS1, BAIAP2, GSK3A, AP2A1, DMXL2, OAT, SYT7, IGLL5, LANCL1, PHGDH, BSN, HSD17B4, DYNC1LI1, NCAM2, PGM2L1, RIDA, DLGAP3, SCIN, RPS14, PPP1R9B, PTPRN2, ABI1, VPS26B, CAPN5, DENND10, PRDX6, SSB, CASTOR2, PLXNB1, GLUL, ZYX, ENPP6, TMEM132A, LANCL2, SCN2A, LRRFIP2, CALB2, LGI1, EPB41L2, CNOT12, EZR, ATP8A1, MBP, STUM, AHCYL1, CTNNA2, TPPP3, OCRL, PPP1R14A, LGI3, NHERF1, HEBP2, OPA1, SLC6A7, ORM1, LRRTM4, ATRN, NEFL, CSRP1, SYNPO, CDC50A, PGD, ALDH6A1, XRCC6, BRSK1, RPS2, PGLS, NRXN2, TNC, GMPR2, SHANK3, TOM1, HAPLN2

Column: CTM2-15-e70449-s002.xlsx-Table_S16-Unnamed_280
Genes (279): CYRIA, ACAN, SUGT1, CNTN2, CALR, PRKAR2B, ABHD11, HSD17B11, CRABP1, FBXO2, ALDH1L1, COX6B1, LINGO1, DLG2, PFKM, CADM2, BCAS3, GPD1, OPCML, CADM1, PRKACA, CMC1, ATP6V0D1, PVALB, CNKSR3, CHGA, MAPRE1, CRK, GAP43, GRHPR, RMC1, RPS11, NEFH, QDPR, MPP2, SLC25A6, ADGRL3, RTN1, NDUFS5, HAPLN4, GAPDH, DNM1, IDH3A, RAPGEF4, HNRNPK, CAMK2A, TPI1, SOD2, RHOG, PDE2A, MRPL37, CPNE5, C2CD5, ISOC1, SCAI, STK39, SRPK2, PRR36, BSN, CAMKK2, UQCRC1, COX4I1, SYN3, PCLO, HAPLN2, ATP5F1A, DNAJB2, NME2, EMD, CRIP2, GM2A, LY6H, NPTX1, OLA1, RPL30, NDUFA10, RECQL, SRSF1, OGDH, SPG7, NEFL, STRIP1, MAP1S, HSPA1B, PON2, PGM1, CYB5R1, USP14, ENPP6, OAT, MEMO1, HAPLN1, MECP2, CORO1A, DPP10, FMN2, ACADVL, STX7, ASPH, SNAP25, TCP1, SLC25A5, INA, TIAL1, KLC4, PEX5L, TMED8, L1CAM, PRNP, DPYSL3, CFL1, PICALM, HSPA4, AMPD3, TCEAL5, DSTN, NDUFAF7, DYNC1H1, BTF3, NDUFC2, HADHB, TOM1L2, NDUFA6, CA4, CADM3, ACAA2, MDH1, NCALD, NDUFB3, MADD, HSPD1, PLIN3, NECTIN1, CHL1, PLP1, STX17, DCXR, KIF3B, PBLD, SRSF2, ATP1A2, PAK3, NUDT21, PSIP1, PPP1R1B, TBC1D24, RPS15, SNX4, LDHB, CYFIP2, CAMKV, YARS1, PEX14, NDUFB11, ATP8A2, LRPPRC, FTO, INPP4A, PAFAH1B3, GIGYF2, DGKB, GAK, OTUB1, RPL7A, GRIN1, ATP5F1C, ACO2, F8A1, DDAH2, ACSL3, EEF1D, PC, GGA3, HUWE1, STRAP, NECAB2, MYH9, KRAS, MAG, ARHGAP44, SYNGR3, LIN7A, ALDOC, SYN2, SYT2, CEP170B, ANK2, PPM1A, SORBS2, NDUFV1, CAMK2D, HOPX, NDUFS6, NEFM, NAPG, RPL7, SLC25A4, CHGB, STX1A, DPYSL4, EIF4G1, ATP1B2, MACROD1, PRRT2, PGAM5, TLN2, HTT, TTLL12, PTPRN, CDH13, FLOT1, C1QC, ROGDI, RPLP0, HSPA4L, RRAS, SRSF10, TARS3, AKR1C2, SLC30A3, RPS8, SH3GL3, APP, GNA11, OSBP, LRRC57, HPCA, SHANK3, KIF21A, DENR, RFTN1, NUCB1, PDE1A, CDH2, STIP1, GPRIN1, FTH1, RGN, ANLN, TPP2, GPX4, LMNB2, LGI3, LGALS3BP, ERLIN2, TCEAL6, CCT8, ICAM5, PMP2, PTCD3, SH3GLB1, RYR2, HADHA, HNRNPU, NOLC1, HDGFL3, LAMTOR1, RBP1, AHCYL1, WDR7, MGRN1, ANXA6, RCAN2, MICAL3, MECR, HP1BP3, DOCK4, CRYM, RPS29, GRPEL1, PSD3, DMXL2, NAP1L1, EEF1B2, ACYP2, CHMP1A, ILF3, TF, HSPE1
